Gene lists read by software from the paper's tables and supplementary files (Rummagene). Names were converted to human gene symbols, whatever the organism studied; row order is not kept.

Genes (461): UBC, CORO1A, CYYR1, MFAP2, ACTG1, RPLP1, NAA38, SPARC, CYTL1, LTBP4, DEPP1, FABP5, TIMP1, RPS19, HBA2, PTPRB, RPL6, RPL28, STMN1, PALMD, TAX1BP1, RPL35, SNRPN, RGS3, NHERF2, CTNNA1, RPL7A, ITGB1, PDIA4, HSP90AA1, ECSCR, RPS16, EFNB2, TMSB10, HEY2, PYCARD, BLCAP, EMCN, MMP14, LAMP1, ITM2B, PECAM1, COL6A2, SRP14, CALD1, GUK1, SERPINE2, QKI, PPIA, RPL4, BCAM, GATA6, CTNNAL1, CGNL1, CD9, SUMO1, SLC2A1, IRF2BP2, BST2, RPL24, BGN, ZFP36, FNIP2, MARCKSL1, ARPC5, RPL11, TGFB1, FRMD4A, MYCT1, ARMCX2, OAZ2, SERPINH1, HSPA5, ADGRF5, PLAT, NR6A1, PPP1CB, CLEC14A, PTPN6, RPS3, DAD1, RPS5, DNPH1, WSB1, IL6ST, RPS27A, PLS3, ANXA1, CTNND1, SYNPO, POMP, ANXA2, LAPTM5, HYAL2, JUN, LYZ, PTMS, FERMT3, TAX1BP3, MYL12A, HAPLN3, HSPE1, ESAM, ABLIM1, PABPC4, MAGED2, ATP2B1, RHOC, CEBPB, RPL27, ACTB, ARMCX6, CNN3, CFH, CD99, HSPD1, RPL13, LCP2, RPL23, SERBP1, TMSB4X, RPS15, PHACTR2, APP, GIMAP4, CD151, TEK, TYROBP, RDX, CCN1, RACK1, SLC12A2, RPS15A, SNCA, ENTPD1, CLSTN3, RPS28, FBN2, ABRAXAS1, RPS3A, LIFR, NDFIP1, MYL12B, PLXND1, RPL10A, CALCRL, RPL22L1, SRGN, MMP16, RPS17, CBLN2, RPL39, RPL26, KCTD12, DSTN, S100A10, MARCKS, SNRPF, TMED9, THSD7A, HIPK2, CRIP2, H4C3, SOCS3, MT-ND3, IGFBP3, ARLN, ZFAND2A, ADGRG6, NME1, RPL12, HMGA1, HBZ, RPL37, LRIG3, ANGPTL4, FSTL1, ID2, SMC1A, GASK1B, RPS10, GJA4, TCF4, SEC61G, LAMB1, RUNX1, REEP5, LIMCH1, MTUS1, RPS12, PSME1, S100A4, DLL4, RPL32, RPS11, NDUFS5, SDCBP, VAPA, RPL9, RPL23A, RPLP2, TCIM, ANKRD37, TXN, AQP1, TMEM88, RPL30, DAB2, CALU, CCN2, HSP90B1, KRT10, ID1, CD53, RPL8, IER2, CMTM6, SH3BGRL3, JUNB, EFNA1, DDX21, AFDN, CELF2, BTG1, PSAP, NRP1, RHOB, CXCR4, SKP1, MYB, PLK2, VGLL4, SPCS2, IGFBP2, RPS20, FKBP4, RPS23, RPL10, EPAS1, SERPINB6, RUNX1T1, SUB1, RPS7, FAU, MMRN2, DUSP1, CD46, RPL27A, CTTN, KDELR2, FLT1, RPL21, PODXL, EEF1A1, BID, FKBP1A, EDN1, RGS10, ELN, FMNL1, PPIB, RPS4X, JAG1, FNDC3B, RPL22, THY1, CALM1, ARHGAP29, PDIA6, DDX5, BCAT1, DST, COX5A, IFITM3, CDH5, HBA1, ITGA5, RGS5, RFLNB, KLF4, ITPR2, RPLP0, FN1, HBG2, B2M, SLC2A3, RPL13A, ARF1, FOXC2, HSP90AB1, RPL29, UBA52, MYL6, COX7C, DDIT4, OCIAD2, PA2G4, PRCP, BHLHE40, RPL19, SPI1, DNAJB1, SERF2, AIF1, FILIP1, NACA, PMEPA1, RPS27, MRC2, MAST4, TANC2, BMPR2, ACTN1, ADGRL4, RPL31, RPL41, EIF1, RBP1, TFPI, EMP1, RPS13, LY6E, SVIL, RAMP2, TMEM59, RPL36A, ANGPT1, COL25A1, PDCD4, GARRE1, HLA-E, NDUFC2, SOX17, RPL15, FHL2, ALDH1A1, EEF1B2, GMFG, SHISA5, ID3, KDR, LST1, RNASE1, H1-0, RPS26, GNG11, RPS25, CAV2, WLS, SULF1, TSPAN7, RPL5, NCOA7, PPIF, RAC1, RPS18, CCDC80, CAPZA2, CSK, VAMP8, NUCLEOLIN, EID1, HMCN1, RPL38, TMEM100, POU4F1, WWTR1, FBLN2, ENG, S100A6, TFDP2, RPL34, SKIL, NFIB, FTH1, AP1S2, ORC6, FCER1G, LMO2, VIM, MYO6, S100A11, CFP, RPS8, DKC1, BCAP29, BEX3, STOM, PLD3, RPL36, RRAS, ECE1, IGFBP4, COL4A2, PROCR, KIF5B, CD52, RPS14, HBE1, BAG3, ARGLU1, RPS24, RPL18A, CCL4L2, SMAD6, TTC28, VWF, RPL18, EGR1, RBMX, FCGRT, RPL37A, RCN2, COL1A2, GADD45B, ARMCX3, CYP26B1, LMAN2, RPS21, COL4A1, LAPTM4A, FAM43A, HES4, PDIA3, LDB2, DNAJA1, TPM4, CAVIN3, VCL, ACVRL1, TM4SF1, HAPLN1, RALB, SOX6, H3-3A, GABARAPL2, H3-3B, SELENOW, RPL35A, PLVAP, CDC37, GJA5, TCEAL9, MMRN1, CSF3R, FBLIM1, ATP6V1G1, MMP2, RPSA, EFEMP2, RPS29, RPL14, ZFP36L1, PDLIM5, TGM2, MTCH1, SPINK2, IL11RA, MT-ND2, HSPG2, RPS9
Column: mmc5.xlsx-S4A-invivo-AE-HE-Cell_Types

Genes (301): SERINC5, MRC2, RPL23A, ITGB1, RPL34, AHNAK, DUSP5, CCT4, CNN3, DLL4, BGN, RPL3, MYL12B, PRDM16, RPL7, FCER1G, NDUFS5, RPL10, EFNB2, RPL17, SLC45A4, ARMCX2, MEF2C, NPM1, B2M, TCEAL9, GABARAPL2, CDH5, SOX18, RPL13, NPC2, FSTL1, MMP16, HAPLN1, MECOM, RPS28, FOXC2, ANXA5, HOMER3, GAPDH, C2CD2, GCNT2, WWTR1, JUNB, NUCLEOLIN, CFAP161, PDLIM1, SLC2A3, COL6A2, TGM2, RACK1, LAMB1, VASH1, RPS25, MIF, RPS5, ENO1, ARHGDIB, SERF2, RAMP2, DENND5B, RAC3, RPL30, MDK, PPP1R14B, PMEPA1, SOX17, PRCP, RPL12, RNF7, LDHB, LTBP4, MAP4K4, AMHR2, RPL10A, CTTN, RPS14, TLE1, SMARCA1, OST4, RPL6, RPL7A, CTSB, PABPC1, GSTP1, PA2G4, PRELID1, HEY2, RPL35A, BCAP29, SOX4, NICOL1, RPL5, RSL1D1, RAPGEF2, RBP1, RPS18, RPS6, RPL26, RPL8, RPL41, RPLP1, DEPTOR, HSPD1, RPS3, FYN, FN1, RFLNB, KLHL4, ID2, CPNE2, NME1, PODXL, DMKN, GATA6, SC5D, RPS12, RUNX1, MARCKSL1, MTUS1, CSRP2, RPL19, DEPP1, GJA5, LAMA5, LDB2, POMP, SMAD6, SRGN, RPS16, TSPAN13, FURIN, HES4, RPS24, RDX, RPS15A, RPL22L1, CD9, RPL36A, PTMA, ABRAXAS1, EIF4A1, H3-3B, RPL14, RRAS, RPL32, CMTM8, RPL18, RPSA, TSTD1, UPP1, SSBP2, SRP14, PTMS, SMAD7, RPS10, COL23A1, RPL11, CEBPB, RPL37, RPLP0, LIMD2, UBC, GUK1, OCIAD2, RPS13, GJA4, BEX3, OAZ2, MTRF1L, RPS7, LIFR, ATP5F1E, BTF3, C12orf57, GJA1, RPL9, EVA1B, EPAS1, TFPI, RPL29, RPS21, ODC1, NRP1, TLNRD1, CLEC14A, FLT1, RPL21, MAGED2, UNC5B, PLS3, CD44, RPL24, EFNA1, NACA, RPL36, CTNNB1, ARRDC3, MASP1, BST2, GSN, ADGRG6, TEK, RPL27, GCA, COPS9, HNRNPA1, PLXND1, COL4A1, S100A10, STMN1, RPS8, VEGFC, NRARP, FNDC3B, TPRKB, SENP7, ATOX1, IGFBP4, ITM2B, TGFB1, CLSTN3, HMGA1, COTL1, RALB, ADGRL4, IL6ST, SELENOW, LPIN2, RPL18A, C1QBP, PRDX1, CALM1, SNRPD1, UQCRH, SOX6, YAP1, NHERF2, CD99, FILIP1, HAS2, PECAM1, PDCD5, SDCBP, SLIRP, RPS23, BZW2, ID1, LYZ, ANGPT1, MYB, IFITM2, HSPG2, FABP5, RPS3A, SPOCK2, MYCN, RPS17, PTP4A3, RPS4X, RPL22, ACTG1, FOS, RASGEF1B, RPS2, CDC42, HEY1, MMD, NME2, GNAS, RPL39, SKIL, PLK2, TMEM100, WDR83OS, GPX4, VAMP5, GMFG, NDUFC2, JPT1, ARGLU1, RHOC, TMSB10, CENPV, SUB1, RPL35, EMCN, EIF3E, RPS27A, IGDCC3, HAPLN3, RPL28, RPS15, PLVAP, NPR3, ID3, RPL4, RPS9, EEF1B2, CGNL1, CYYR1
Column: mmc5.xlsx-S4A-invitro-AE-HE-Cell_Types

Genes (225): PLK2, HMGA1, CAV1, RPL3, F2R, RUNX1T1, IFITM3, SPTBN1, GPSM3, COLEC12, LYPD6B, HAPLN3, SPI1, SRGN, RAC2, AFAP1L2, CRMP1, C12orf57, CD24, ARL4A, SPINK2, GJA5, FN1, LDB2, PLVAP, ANXA1, SOX7, FOXS1, CD81, ACSM3, VIM, COL21A1, FLNA, MAP4K4, TMEM109, ACTN4, EIF3E, VAMP5, MDK, PTPRB, FLT1, B2M, HES4, HEY1, BMX, EFNA1, MARCKSL1, S100A11, TMEM88, MAGED2, NRP1, EPAS1, NUDCD3, CAVIN1, BST2, GATA3, HOMER3, BPNT2, COL4A2, CORO1A, OCIAD2, ELN, MYL6, PLXND1, NPM1, GJA4, FSTL1, HEY2, PABPC1, MLF1, APP, RAC1, CLDN5, BRI3, SERPINH1, PTMS, TUBA1A, HYAL2, PRXL2A, MTUS1, AFAP1L1, MAGI1, JAG2, CRABP2, ICAM3, RBP1, GALNT18, AAK1, S100A13, HSPG2, SYNPO, ECSCR, MAP3K13, CDC42EP1, BCAR1, SPARC, BICD1, TJP1, CDH5, MARCKS, CD151, CD44, TSPAN7, MMRN2, KLF2, HNRNPA1, DBN1, ENC1, ACVR2B, NFIB, RPL14, CAVIN3, TMEM100, RPL7, LAPTM4B, FXYD6, RGS10, TSPAN14, ANXA2, RALA, JAG1, TMCC3, ELK3, S100A16, ARHGDIB, MGST3, BTG1, PRICKLE1, AIF1, CEP68, SEC62, TFPI, TNS2, EFNB2, TMEM132A, NNAT, PCGF2, EEF1B2, CYTL1, RCN1, RPS2, POMP, IGF2, TMSB10, NPDC1, SOX6, PXDN, PRSS23, SOX17, NDUFA13, TXNIP, TCEAL4, MMP2, RPL4, SHC1, GFOD1, LIFR, PAPSS1, RPL12, NHERF2, TGM2, SREBF2, S100A6, FBLN1, TEAD2, ADAM15, GNG11, HSP90B1, RNASE1, KDR, RGS3, PMEPA1, PECAM1, SLC2A3, ADCY4, VAMP8, MGAT1, CGNL1, SLC16A1, SOX4, C1QTNF4, KTN1, CALD1, FXYD5, TSPAN2, BGN, CD93, RPS6, SERPING1, CD52, GPX1, NDUFS5, ANP32B, STXBP2, RHOC, COL4A1, ITGB1, CLIC4, IL11RA, CD74, LY6E, RAMP2, MYC, NECTIN2, ICAM2, PCDH1, GDF3, RASIP1, FDPS, CRIP2, SHE, CKS1B, ADGRL4, NOTCH4, IGDCC3, GRN, ARGLU1, BCAM, VOPP1, BTF3, UNC5B, FBLIM1, CD99, TSC22D1, HOPX
Column: mmc5.xlsx-S4A-invivo-HE-HSPC-Cell_Types

Genes (176): RHOC, ID3, MMP14, LDB2, LIFR, BGN, ODC1, PRCP, C1orf54, IGFBP4, SLC2A3, RABAC1, RANBP1, S100A11, CYBA, ATP5MC1, FABP5, MARCKS, SCG5, MYL12A, TMSB10, RGS3, HMGN2, CNN3, YDJC, XBP1, TYMS, SPI1, HSPG2, TGFBR3, F2RL2, NRARP, PCLAF, RDX, AFDN, LRRC32, CD9, LDHA, ARGLU1, PHGDH, STING1, CGNL1, SELENOW, PIK3C2B, NPM1, JUNB, ARHGDIB, PROCR, H2AZ1, HES4, COLEC12, MRC2, KLF2, CDH5, BMPR2, PRDX4, AP1S2, PDLIM1, FKBP4, NRP1, SLC39A3, NICOL1, COL1A2, DUSP23, CHKA, CALM1, EFNA1, SERPINB1, SMARCA1, LIMCH1, CYCS, GMFG, ANXA2, DDC, TFPI, EIF5A, FBLIM1, GDPD5, NHERF2, HSPD1, SERPINH1, GJA5, BEX1, DDAH2, MYH10, KDR, ACAT2, TCEAL9, MYL6B, DLL4, LRIG3, LYPD6B, MYO1C, TJP1, COL6A2, NAA38, ID1, CLDN5, PLXND1, MIS18BP1, SPATS2L, CCND3, NME1, TGM2, ANGPT1, GJA4, SPINK2, MEIS2, MAGED2, RAMP2, CSTB, MECOM, SOX7, RFLNB, NPDC1, IMP3, THY1, RBP1, RNASE1, RAB27B, TPM4, BST2, CEBPB, NOSTRIN, SERINC5, TEK, GUK1, COMMD6, ADGRL4, CTTN, PRSS23, POMP, SMTN, ESAM, HIPK2, IL32, HMGA1, RGS18, STMN1, LCP1, MGST2, TIE1, NOP16, EFNB2, GAPDH, NUCLEOLIN, CKS2, TUBA1A, C1QBP, CALCRL, RAPGEF5, F2R, ANP32B, BRI3, FLT1, MARCKSL1, COL5A2, MYC, RALB, FDX1, HNRNPF, NOTCH1, DDX21, GIMAP4, ARHGAP29, TUBB, VIM, GAD1, ITGA5, PLVAP, IGDCC3, PLK2, MYL6, ARID5B, OAZ2, RGS10
Column: mmc5.xlsx-S4A-invitro-HE-HSPC-Cell_Types

Genes (20): IL13, NLGN3, APOE, NTS, ASIP, HAS2, IFNG, TNF, EDN1, AGT, LRRC4B, TGFA, YARS1, ADAM17, FGF23, CAMP, HBEGF, APOA1, NLGN2, NRXN1
Column: mmc7.xlsx-S5A-Ligand

Genes (52): NRP1, FAT1, TYRO3, SORT1, IFNGR1, ATRN, S1PR1, ABCA1, FLT4, F11R, PTPRS, TGFBR1, ACKR3, ITGB1, RPSA, CALM1, PTPN6, IFNGR2, LDLR, MGRN1, FGFR1, TACR1, NEO1, ITGA4, ATP6AP2, F2R, TNFRSF21, PTPRF, IL4R, IGF1R, DAG1, TRAF2, LPAR6, NLGN1, TNFRSF1A, F2RL2, CHRM3, PTGER3, DERL1, IL13RA1, RACK1, LTBR, GABBR1, TBXA2R, P2RY1, NOTCH1, GPC6, SCARB1, DLG1, ITGA5, TNFRSF1B, CD44
Column: mmc7.xlsx-S5A-Receptor

Genes (19): SECTM1, HAS2, NRXN1, YARS1, ADAM17, EFNA5, COL4A1, LRRC4B, FASLG, IL13, IL34, CNTNAP1, NLGN2, DLL1, PTPRF, TGFB3, IL25, DLL4, DSG1
Column: mmc7.xlsx-S5B-Ligand

Genes (40): SORT1, ITGA5, ITGB5, DAG1, IL13RA1, RACK1, NOTCH3, NOTCH4, EPHB4, NOTCH1, RYK, TNFRSF10B, ITGB1, NOTCH2, PTPRF, EPHB6, ACVRL1, NLGN1, EPHA2, TGFBR3, IL17RA, DSC2, EFNA4, TGFBR2, IL6R, CSF1R, TNFRSF1A, CD44, PTPRB, INSR, TGFBR1, TNFRSF1B, ENG, RPSA, IL4R, ITGA4, ITGAV, PTPRA, EFNA3, CD7
Column: mmc7.xlsx-S5B-Receptor

Genes (18): TGFA, APOE, FGF23, ASIP, NLGN3, APOA1, TNF, EDN1, IFNG, HBEGF, AGT, NTS, YARS1, LRRC4B, CAMP, ADAM17, IL13, HAS2
Column: mmc7.xlsx-S5C-Ligand

Genes (90): COL1A1, COMT, IER5, JUND, HSPA1A, PRDX2, PA2G4, VIM, PTGES3, KDR, GCSH, PRMT1, ITGB2, LST1, FTL, ICAM2, KRT10, BTG2, SLC2A3, CSF1R, PLCG2, CD40, IGFBP2, REL, MRC1, GPX4, CCL4, CALM1, POLD4, CSRP1, PPIB, BCL11A, TSC22D3, RAMP2, CD9, NRP1, CELF2, CXCL8, ABCB1, HBZ, NLRP1, CLIC1, RGS18, CALCRL, LTC4S, MDK, GSTP1, FTH1, CYBA, DUSP1, GSTO1, PTPRC, CCDC85B, MMP14, MMP9, RAC3, ETS1, CD74, TIMP1, MAF, PTPN6, SHC1, HPRT1, BEX4, BAX, COL5A2, VWF, APOE, HSPA1B, S100A10, RNASE1, COL4A1, ATF3, COL4A2, H2AJ, LPL, PRDX5, TIMP3, DNAJC15, ABCA1, WBP1, PFN1, DOCK2, PPP1R15A, ALDOA, PLEK, RPL18, SPTBN1, DNAJA1, TJP1
Column: mmc7.xlsx-S5C-Target_Gene

Genes (17): HAS2, ADAM17, IL34, DLL4, IL25, DSG1, EFNA5, YARS1, TGFB3, FASLG, DLL1, SECTM1, LRRC4B, CNTNAP1, PTPRF, IL13, COL4A1
Column: mmc7.xlsx-S5D-Ligand

Genes (171): CLIC1, MAPKAPK3, ZBTB16, GNAS, AHNAK, FBN2, PRKDC, SOD2, COMT, NOTCH1, LRRFIP1, TUBB, CSRP1, YWHAZ, MRC1, TCF4, IER5, PRDX5, YWHAH, HOXA9, CTNNB1, ANXA2, ELMO1, FCGR2B, ITGB2, TM4SF1, ODC1, ECE1, LIFR, BCL11A, ADD3, LTBP3, DNMT3A, RAC3, MYB, GPX1, PMAIP1, CD40, BAX, PSEN1, GNAI2, CXXC5, CLDN5, CD300A, ETS1, STAT5A, VIM, ACTA2, ICAM4, MAF, ICAM2, RUNX1, GABARAP, HMGA1, ATN1, RUNX1T1, REL, EFNA1, CDK6, HES4, TIMP1, HSPA1B, UROD, CAMTA1, AKT1, FN1, CD59, FLT1, FTL, BAD, SPI1, CD74, CD44, EGFL7, GCSH, NFKBIA, MKNK2, DLL4, ARID1A, H2AJ, CIRBP, MYC, TAGLN2, ZFP36, SERPINB1, APBB1IP, CYSLTR1, LPL, GATA2, APP, MRPL40, ALDOA, TNFRSF10B, CAV1, KDR, TIMP3, ITGB1, MMP14, SPTBN1, LPP, NHERF1, COL1A2, PRDX2, ECSCR, ZFP36L2, PLXND1, IL3RA, IRF2BP2, DUSP1, RB1, NRIP1, PFN1, ID2, LST1, JUND, RHOF, B2M, ENO1, ANGPTL4, C12orf57, EEF1A1, TSC22D3, HOXA7, FAM107B, NFKBIE, NRP1, SOD1, HSPA1A, FTH1, LIN28A, HBZ, MMP9, NFKBIZ, PPIA, ABCB1, SHC1, PRMT1, ZFP36L1, BTG2, ZEB2, CAT, CD34, APOE, S100A10, TXNRD2, LMO2, JUN, IRF1, SUPT4H1, RPL13A, PPP1R15A, GPX4, ANGPT1, NFE2, IGF2BP1, TRAF4, DUSP5, RNASEH2A, RPL18, CAPN2, IL32, PTPN6, NR2F6, HMOX1, GADD45B, H1-3, GSTP1, CCDC85B, CD69, LTC4S, NRARP
Column: mmc7.xlsx-S5D-Target_Gene

Paper: PMC12790729 (part 2 of 2)
